Paper: PMC6382401
Source: Rummagene, which extracts columns of genes from supplementary tables. Genes are given as human symbols even where the study used another organism, and not in the table's order.

Column: aav2437_Table_S3.xlsx-Sheet1-Table_S3_34_Gene_shRNA_Library
Caption: http://advances.sciencemag.org/cgi/content/full/5/2/eaav2437/DC1
Genes (33): ADAM10, ANPEP, CA1, CA2, CA9, CCL2, CD37, COL1A1, CXCL12, CXCR4, DDR2, DPP4, E2F1, F3, FAAH, FAP, GSTP1, IL7R, MMP1, MMP14, MMP2, MMP9, MPL, PDK1, PGR, PSEN1, PTK2B, RPS6KB1, SLC16A1, SLC3A2, SP1, TYRP1, VEGFC
